Paper: PMC3285767
Gene lists read by software from the paper's tables and supplementary files (Rummagene). Names were converted to human gene symbols, whatever the organism studied; row order is not kept.

Column: 12015_2011_9270_MOESM1_ESM.doc-0-Gene
Caption: and differentiation of hESC towards the three germ layers (Fig. 5 and Supplementary Fig. **1a-f**)  (DOC 11 mb)
Genes (14): LPL, AFP, GAPDH, FGF4, PLIN1, WNT3, ADIPOQ, FOXA2, INS, DBH, FABP4, PPARG, TERT, SREBF1
